Paper: PMC5435745
Source: Rummagene, which extracts columns of genes from supplementary tables. Genes are given as human symbols even where the study used another organism, and not in the table's order.

Column: fimmu-08-00567.nxml--Analyte
Caption: divided into two groups, with 22 cytokines being upregulated and 12 cytokines downregulated (Table **3**)  Serum cytokine levels in early and late hemorrhagic fever with renal syndrome (HFRS) casesUpregulated cytokinesIL-1βIL-1RAIL-2IL-3IL-4IL-5IL-6IL-7IL-12p40IL-12p75IL-13IL-16CCL4CXCL9CXCL10CXCL12GMCSFIFNγMIFSCGFbTNFαVEGFDownregulated cytokinesIL-1αIL-2RAIL-18CCL5CCL27CXCL1bFGFbNGFLIFMCSFSCFTNFβ
Genes (21): CXCL1 IL6 CXCL9 VEGFA IL5 MIF CSF1 CCL4 CXCL10 IL3 CSF2 IL4 IL13 IL7 KITLG IL2 CCL27 IL18 CXCL12 CCL5 LIF
